Paper: PMC11213127
Gene lists read by software from the paper's tables and supplementary files (Rummagene). Names were converted to human gene symbols, whatever the organism studied; row order is not kept.

Column: media-1.pdf-30-Residue; media-1.pdf-31-Residue; media-1.pdf-33-Residue; media-1.pdf-35-Residue
Genes (7): SUPT20H, C6, WHR1, C3, C9, GPANK1, PRB3
